Paper: PMC6637639
Source: Rummagene, which extracts columns of genes from supplementary tables. Genes are given as human symbols even where the study used another organism, and not in the table's order.

Column: 12864_2019_Article_5836.nxml--Abbreviation_Figure
Caption: compounds with significantly different abundances were summarized in the following 10 metabolic groups (Table **2**)  The essence of the altered “cumulome” after maturation in vitroMetabolomics: Compound (m/z)HBAHBBCPTFHEMOHydroxymethylbilaneBilirubin-GlucGFPT1GFPT2PFK-MGLUT1PEPLactateHexose-PCitrate2PGAPOA1APOA2APOHADIPOACACAFASNACSLFABPACODO-PhosphoethanolamineDAG (40:7)CDP-EthanolamineMt-ND5FMNH2PSAT1SERINEPHPAL; Iso-LCystineSARSYARSNARSTARSMARSAARSPRPS1PFASPURHIMDH2GMPSPOLR2ENPP4HypoXGuanodCMPUMPSMVDGREBGeranyl-PPEstrone-SVNFNITIH1ITIH2ITIH3ITIH4HSPG2EGFRDAG1HTRA1GJA1CHOND4IC1C4C4BPC3C5C7CFICFBCFHCLUSFGAFGBFGGKNGF2HEP2IPSPANT3A2APA2MPLGA1AT
Genes (54): GMPS, GFPT2, F2, SERPINF2, UMPS, HSPG2, HBB, SLC25A6, A2M, PLG, GFPT1, APOA1, C4A, ACACA, C3, ITIH2, PRPS1, PSAT1, CFI, ENPP4, FGG, ITIH1, C5, GJA1, FGB, CP, MVD, NARS1, ERVMER34-1, YARS1, ITIH4, POLR2A, HTRA1, FASN, TARS1, EGFR, ITIH3, CFB, APOH, SCN2A, DAG1, FGA, SERPINA1, VTN, ATIC, KNG1, AARS1, PFAS, FN1, CFH, APOA2, TF, SLC2A1, C7
